Paper: PMC5768345
Gene lists read by software from the paper's tables and supplementary files (Rummagene). Names were converted to human gene symbols, whatever the organism studied; row order is not kept.

Column: oncotarget-08-113543-s002.xls-mRNA差异基因-gene_symbol
Caption: identified using P values (< 0.05). The DE gene lists are shown in the **Supplementary Dataset 1**
Genes (473): AADACL2 ABCA3 ABCB1 ABCB4 ABCG2 ABI3BP ACADL ACVR1 ACVR1C ADAMTS12 ADAMTSL1 ADGRG1 ADGRG2 ADRA1D ADRA2B ADRA2C ADSS2 AGAP1 AHI1 AHNAK2 AIF1L AIG1 AKAP9 AKR1C1 AKR1C2 AKR1C3 ALDH3A2 ANGPT1 ANGPTL1 ANGPTL3 ANKH ANKRD28 ANKRD50 ANO3 ANXA4 APOD APPL2 ARHGEF10 ARK2C ARSB ARSJ ATG2B ATP2B4 ATP8A1 AVPR1A B3GLCT B4GALNT3 BCAT1 BCL11B BLID BLTP3B BMAL1 BMAL2 BMP3 BMPER BTG2 BTNL9 C14orf132 C1D C1QTNF3 C1QTNF7 C3 C6orf132 C7 CA5B CABLES1 CADM3 CAMK1D CAMK4 CAPN6 CAPRIN2 CARMIL1 CASK CCDC110 CCDC112 CCDC141 CCDC186 CCDC88A CCSER1 CD109 CD300LG CD47 CD48 CD72 CD9 CDC42BPA CDC42EP3 CDH1 CDH13 CDHR3 CDON CEP15 CFHR1 CHD1L CHMP4C CHRFAM7A CIDEA CLEC1A CLEC3B CLIP2 CLSTN1 CLVS2 CNKSR2 CNTFR COL21A1 COL6A1 COL6A2 CORO2A CRAT CRISPLD1 CROT CRTAC1 CTLA4 CTNNA3 CXCL3 CYYR1 DBX2 DCBLD2 DCXR DDB2 DEFB128 DEFB131A DHX16 DIAPH2 DIPK1B DKK3 DLL1 DNM1 DNMBP DOCK11 DPT DRP2 DSEL DSG2 DST DUSP18 EBI3 EFHC1 ELMOD1 ELOVL7 EMC2 EML1 EMP3 ENPP1 ENTPD3 EPAS1 EVI5 F10 F5 FAM107A FAM114A1 FAM180A FAM3C FARP1 FAT1 FBXO31 FCRL6 FGD5 FGFBP2 FIG4 FMO2 FMO5 FOCAD FOXL1 FRMD4B FSD1L FUCA2 G0S2 GABRA2 GALNT13 GALNT16 GAS7 GATA6 GBP5 GCSH GFOD1 GGH GLDN GLIPR2 GLRB GLUL GLYATL2 GOLGA7B GPD1L GPR160 GPR22 GPSM2 H1-7 HBA2 HBD HEATR5A HECTD2 HERC4 HIGD1B HIVEP1 HK2 HOXB13 HP HRH1 HSD11B2 HSD3B7 HTR1D HTR2A HTRA1 HYCC1 ID4 IL15RA IL23R IL33 IL7R IMMP1L INHBB IQGAP1 ISG20 ITGA11 ITGA2 ITGB3 ITGB5 ITIH5 KCNA1 KCNA2 KCNA5 KCNB1 KDSR KIAA0930 KIF13B KLF12 KLHL13 KLHL41 KLRB1 KREMEN1 KRTAP10-10 KRTAP20-1 KRTAP22-2 LAMA2 LAMB2 LDB3 LGALS12 LGR4 LHX9 LIN7A LONRF1 LPAR4 LRFN5 LRMDA LRRC4B LTBP3 LTBP4 LUM LY9 MAMDC2 MAP1A MAP6 MAPDA MARCKSL1 MATN2 MB21D2 MBP MDK METTL25 MMRN2 MN1 MOCS1 MORC4 MOXD1 MPZ MSL1 MTMR11 MTMR2 MYO5C MYOF MYOZ1 NAV1 NBPF9 NCMAP NDFIP1 NDP NET1 NFE2L3 NHLRC1 NHLRC3 NKAIN2 NME4 NPAS2 NPEPPS NPY5R NR2F1 NRIP2 NRK OLFML3 OR10A7 OR10Q1 OR10V1 OR2A14 OR2L8 OR2T5 OR2Y1 OR4C13 OR4K1 OR51G1 OR51I1 OR51M1 OR52M1 OR56B1 OR5H15 OR5M10 OR6B2 OR6C4 OR9K2 OSBPL8 PAM PAMR1 PCDH1 PCDHGA1 PCGF1 PCMTD1 PCP4L1 PDE2A PDGFC PDGFD PDK3 PFKFB1 PFKP PGLYRP1 PHGDH PIEZO2 PIGN PIP5K1B PKD2 PKNOX2 PLA1A PLA2G4A PLAC1 PLAT PLCXD3 PLEC PLEKHA1 PLEKHA6 PLLP PLP2 PLVAP PLXDC1 PLXDC2 PM20D1 PPBP PPP1R14C PPP1R16B PPP2R3A PPP4R4 PRAC1 PRKCH PRKD1 PRM3 PRPF39 PRUNE2 PSD3 PTP4A3 PTPRB PTX3 PYGM PYHIN1 RAB40A RAMP3 RARRES2 RASGRF2 RASIP1 RDH11 RECQL RERGL RGS10 RHOU RLN3 RNF157 ROBO2 RSPH3 RYR3 S100A4 S1PR4 SACS SCN9A SCRT1 SCYL3 SEC14L2 SEMA3C SEMA3D SEMA6A SERTAD4 SFXN3 SH3BGRL2 SHANK3 SHTN1 SLC13A4 SLC14A1 SLC17A5 SLC1A1 SLC1A4 SLC2A1 SLC35D4 SLC37A3 SLC38A11 SLC38A6 SLC47A1 SLC60A1 SLC66A3 SLC9A9 SLITRK4 SLPI SNX7 SOBP SOX17 SPA17 SPATA18 SPICE1 SPINK5 SRL SRPX2 SST ST6GALNAC3 STX2 STXBP6 SUMF1 SYNE3 SYNGR1 TAMALIN TAP2 TARS1 TAS2R13 TAS2R20 TAS2R3 TBC1D8B TBX2 TCTN2 THBS3 TIMP2 TKTL1 TLE3 TMC7 TMEFF2 TMEM100 TMEM126A TMEM126B TMEM252 TMEM255A TMEM43 TMEM60 TMEM64 TMEM88 TNFRSF10A TNFSF13B TNXB TOM1L1 TPPP3 TRAM2 TRIM22 TRMT11 TRPC1 TRPM7 TSC22D1 TSPAN13 TUFT1 UBASH3A VAT1L VPS13A VPS50 WASF3 WDR86 WSCD2 XKR4 YTHDC2 ZBTB7C ZDHHC20 ZNF366 ZNF608

Column: oncotarget-08-113543-s004.xlsx-lncRNA差异基因结果-Subordinate_gene
Caption: performed based on the user manual. The arrays were scanned using the GeneChip scanner **3**
Genes (37): ACSF2 AKR1C1 AKR1C2 C1orf174 DAB2 ERMP1 FKBP1B FMO2 FOS GPNMB GPRASP1 ITGB1BP1 IVNS1ABP LRP12 MDH1 MITD1 MROH2B NDUFAF7 PDCD2 PDE4D PHF7 PIK3R4 PREB RERGL REXO2 SIK1 SKIC3 SPART TIAL1 TMEM167A TPD52 TRIM29 TUT1 UBP1 USF1 VDAC2 WASHC4

Column: oncotarget-08-113543-s004.xlsx-lncRNA差异基因结果-target_gene
Caption: performed based on the user manual. The arrays were scanned using the GeneChip scanner **3**
Genes (455): ABCD1 ABL2 ABTB2 ACCS ACIN1 ACSBG1 ADAM9 ADAMTS1 ADAMTS6 AGAP1 AHNAK2 AIDA AIG1 AKAP1 AKR1C1 AKR1C2 AKT2 ANK1 ANKH ANKRD10 ANO2 ANTXR1 ANTXR2 ANXA5 AOPEP APBA2 ARHGAP19 ARHGAP22 ARHGAP27 ARHGAP29 ARHGAP33 ASIP ASPH ASPSCR1 ATAD3B ATF3 ATF6 ATIC ATP1A1 ATP1B1 ATP2B4 ATXN7L1 BAP1 BNIP2 BPNT2 BRCA1 BRD8 BRF1 BTG2 C17orf58 C3 C4BPB CACNG4 CAPRIN2 CARMIL1 CBX4 CCDC50 CCN1 CCPG1 CD46 CDC27 CDC42BPB CDC7 CDIP1 CDON CEP295 CERK CHD1L CHKA CHTOP CLPB CLRN1 CLU COA5 COL15A1 COQ10B COX20 CPA6 CRBN CS CSNK1D CSRP1 CSRP3 CTBP2 CTTN CUL4A CWF19L1 CYP4F3 DCC DDB2 DDX5 DEGS2 DEK DERL2 DMTF1 DNAH7 DNAJB14 DNAJB4 DNAJC10 DSCAML1 DSG2 DST DUSP5 DYTN EEF1D EEFSEC EFCAB13 EFNA5 EGR1 EIF3A EIF4A1 ELL2 ELMOD2 ELOA EMC6 EML6 ENO4 ENTPD4 ENTR1 ERF ETAA1 EVL EVX1 EWSR1 EXTL2 FAM114A1 FAM120C FAM135A FAM151B FAM184B FAN1 FARP1 FAT1 FBXL19 FBXW4 FER FKBP3 FNDC3B FOXJ3 FUBP1 GAB2 GALNT6 GATC GFPT1 GFPT2 GFRA1 GLS GLUL GNA15 GNG5 GNPAT GPX3 GRID1 GTF3C3 GTF3C5 GUK1 HAS3 HDLBP HEATR4 HECTD3 HEG1 HERC4 HIPK2 HIVEP3 HMCN2 HMGB2 HNRNPF HNRNPH1 HNRNPH3 HNRNPL HPCAL1 HSPA5 IDI1 IDUA IFITM10 IFT122 IFT140 IGFBP5 IL10RB IL7 INPP4A INSIG2 IREB2 ISCU ITGA11 ITGB5 ITGB6 KANSL1L KDM4B KHDC4 KIAA0319L KIF15 KIF21B KLC1 KRT8 LDLRAD3 LEPR LETMD1 LHFPL3 LHX4 LIMCH1 LIMK2 LINGO1 LMNA LPP LRRC14 LRRC74A LSM14B LSS LUC7L3 MAGIX MAMLD1 MARVELD1 MAST2 MBD1 MBP MCF2L MCU MDGA1 MEGF6 METTL17 MFF MGAT1 MGAT5 MICAL3 MIPEP MMP25 MOCOS MRPL49 MRS2 MSI2 MTCL1 MTMR11 MTR MYG1 MYO19 NAPA NBEAL2 NCR3LG1 NDRG1 NECTIN3 NEDD4 NELFCD NELL1 NFIA NLN NMT1 NPAS2 NPEPL1 NPEPPS NR2F6 NR4A1 NR4A3 NSUN2 NUDC NUDT5 NWD2 NYNRIN ODC1 OPN1SW OSER1 OTOG OXA1L P2RX5 PABPC4 PAN2 PAPOLA PAPSS2 PARD3B PAXBP1 PCBP2 PCID2 PCLO PDC PDIA5 PEX26 PFKFB4 PFN2 PGM3 PGRMC2 PHF2 PHGDH PHLDB1 PIEZO2 PKM PLEKHA6 POLE POLR1A PPP2R3A PPP3CA PRDM16 PRDX6 PRKCA PRKCZ PRRC2B PRRX2 PSEN1 PSMD3 PSMG4 PTBP2 PTPN14 PTPN3 RAB1A RAB2A RABGGTB RACK1 RALGPS2 RBM14-RBM4 RBM26 RBMS1 RBMS2 RBPJ RBSN RC3H1 RCOR3 REEP3 REV1 REXO2 RGS3 RNF10 RNF220 RNF24 ROR1 RPE RPL11 RPL21 RPLP0 RPLP1 RPS15A RPS6 RPS6KA2 RTKN RTN4 RXRA S100A4 SBNO1 SCFD1 SCLT1 SCN5A SEC22C SEC31A SETD3 SETD5 SETDB1 SH3BP4 SH3PXD2A SIK1 SIRAL2 SKIC3 SLC10A1 SLC12A7 SLC16A4 SLC1A6 SLC33A1 SLC35H1 SLC39A6 SLC43A1 SLC44A5 SLC60A1 SLC6A8 SLC71A1 SLC7A5 SLCO4A1 SMARCC2 SMC1A SMYD2 SMYD5 SNAI3 SNX29 SNX30 SNX5 SON SPAG4 SPATA13 SPATA22 SPEG SPTSSA SQLE SREBF2 SREK1 SRSF11 SRSF4 SSC5D SSR1 STT3B STX7 SUCLG1 SULF2 SYNC SYTL5 TARBP1 TCF7L2 TGIF1 TIA1 TIAL1 TK1 TKFC TM9SF1 TMEM132A TMEM167A TMEM181 TNS3 TP53BP1 TPCN1 TPD52L1 TPD52L2 TPM4 TRIM2 TRIM42 TRIO TSC2 TSPAN14 TSPOAP1 TTLL4 TTLL5 TUBG2 TUBGCP3 TUBGCP4 UBE2E1 UBE2G2 UBE2K UBE2L3 UBE2Z UBFD1 UBP1 UBR3 UBXN2B UBXN7 UCK2 UNC5B UNC93A UQCC5 USP12 VPS13A VPS9D1 WDFY1 WDR4 WDR75 WRNIP1 WSCD2 XPOT YBX3 ZBTB38 ZDHHC13 ZFC3H1 ZFP36 ZFX ZFYVE19 ZMYM3 ZNF232 ZNF407 ZNF439 ZNF587 ZNF609 ZNF655

Column: oncotarget-08-113543.nxml--Gene_symbol
Caption: their potential role in AS (Figure 6). The genes with the highest betweenness centralities (≥0.0**1**)  Top genes ranked by betweenness centrality over 0.1 after analysis of signal-netATMPHGDHPRKD1IQGAP1ITGA2TUBA4AANXA2PFKPEPAS1PLECALDH3A2ITGB3PLATCDH1CABLES1LIN7AAKAP9ABCD3
Genes (18): ABCD3 AKAP9 ALDH3A2 ANXA2 ATM CABLES1 CDH1 EPAS1 IQGAP1 ITGA2 ITGB3 LIN7A PFKP PHGDH PLAT PLEC PRKD1 TUBA4A
